Gene lists read by software from the paper's tables and supplementary files (Rummagene). Names were converted to human gene symbols, whatever the organism studied; row order is not kept.

Genes (15): CD163, CD274, CD38, CD4, CD68, CD86, CD8A, EOMES, LAG3, MRC1, PECAM1, PSMB9, PTPRC, SOX10, TBX21
Column: jitc-14-1-s001.pdf-2-Target

Paper: PMC12853471
